Paper: PMC12844208
Source: Rummagene, which extracts columns of genes from supplementary tables. Genes are given as human symbols even where the study used another organism, and not in the table's order.

Column: molecules-31-00282.nxml-Table_3-Gene_Name
Genes (7): DBP, ACACB, CFAP73, MAP1A, OTUD1, MBTPS1, CFAP65
